Paper: PMC3140559 (part 2 of 3)
Gene lists read by software from the paper's tables and supplementary files (Rummagene). Names were converted to human gene symbols, whatever the organism studied; row order is not kept.

Column: NIHMS301940-supplement-3.xlsx-LAIV-Bcells-Unnamed_2
Genes (797): TBC1D5, PLAAT4, COL9A3, FAF2, YPEL1, DGKD, PPP2R1B, DUSP7, MRC2, TRPC1, STX17, LGALS3, INTS9, VAMP3, ZNF133, ACOX3, ICE1, SMIM8, UBA6, DCLRE1C, ANXA4, PJA1, RERE, BMP2K, UNC50, RALGDS, TPK1, CDC5L, GBP1, KSR1, CDS2, ASMTL, RGS1, MRM3, UNG, UBL3, POLR2E, FGR, POLM, ARL1, PPP1R11, STAMBP, ADRM1, ZKSCAN1, ASF1A, KAT7, SF3A3, POLDIP3, MAP2K7, LGALS1, FOXM1, ATAD2B, ELF2, SMG6, PEX3, KPNA6, RBBP6, SENP5, MAPKAPK2, IFI30, CNOT4, TFAM, MYOM1, PIGH, NPY, HYI, C1orf56, FRYL, SNX1, LYL1, RNF115, ANGEL2, BRD3OS, EIF2S1, TOR3A, SSRP1, WDR12, TREML2, SNIP1, CCDC88C, SPTLC2, FAM120C, MNT, ATG13, ERP44, SFXN3, CEP170, HUWE1, ADSL, ALDH7A1, DDX21, RAB4A, PIK3IP1, FTSJ1, ATAD2, RUFY3, FIS1, SH3YL1, SKAP2, MECP2, ANK3, SMAD3, YEATS2, CYB5A, ERG28, TASL, HPS1, BTG3, HMGXB4, ECE1, SIAH2, REEP5, BST2, TMSB15B, GCDH, STX6, NCOA3, MED27, RAP2A, ALOX5, GPD2, HLA-DOA, SPAST, PCDH9, RAB9A, EBAG9, YES1, PSTPIP1, TRMT13, EMC1, ILF3, POLR1G, AKAP13, EPM2A, ACVR2A, GLYR1, APIP, LILRA1, LY75, FBXO9, DESI2, NT5E, PSME3, PPP1R9A, ARHGAP1, PYGM, OSGIN2, FKBP5, RBM41, IFRD1, KCNN3, PHC1, SKP1, GTF2H1, PSMC3IP, IDH3B, UROD, SENP2, DDR1, NECAB3, PRDX6, U2AF1, SMARCD1, LGALS8, MARCHF7, PSMG2, KAT6A, TTF1, NPL, GID4, CEMIP2, WEE1, ZBTB25, SRBD1, TMSB4Y, DCAF10, TBC1D30, DOCK2, NF1, DECR1, ZNF324, LUC7L, EIF4G1, ABHD10, SLC35E2B, LDOC1, PRRC1, KIN, ZC3H14, HAAO, LIG4, DNAH7, SPAG9, PPP1CA, MAP4K5, ZNF710, PNN, PIP5K1A, SERPINB1, CEP290, AHNAK, OSBPL3, CENPF, PIK3R1, RIPOR2, BAZ1A, ADISSP, UBE2D1, NCR3, KYNU, UPF1, WARS1, APOA2, IL27RA, EIF4EBP2, BCL2L13, CCDC47, DSP, RBM19, PCM1, USP46, ALDH18A1, ABHD4, GFRA2, CTBP2, RBL2, RRN3, GTPBP1, TADA3, TOR1AIP1, CD226, YLPM1, MAP4, OAZ2, RABGGTB, TRAF6, KMT2A, SRSF10, APPL2, MLX, BIN1, DNAJB12, TRAF5, H1-4, PHACTR2, CCR7, FKBP14, TAX1BP3, APAF1, TFB2M, BRCA2, GALNS, GRK6, DDX11, ZNF155, PPP1R13B, PER2, TTC4, SAMM50, ZNF532, MARCHF5, DLG1, MPHOSPH9, CUL5, RASGRP3, CAPNS1, MRPS15, BTAF1, DXO, FAM117A, MYCBP, KPNA1, RNGTT, CNPPD1, UBE3B, ZNF573, SLC1A4, API5, CACYBP, CDK2, SMPD1, NID1, STK17A, KAT6B, LYZ, CBLL1, DYRK1A, RBM5, PRPF38B, MAST3, FHL3, WDR59, SUPT6H, AZIN1, ATP6AP2, GALNT2, INTS7, HERC4, CASP3, IL16, IL6ST, CRLF3, CKS2, ZNF292, ZFYVE26, ZNF142, POLR1C, CAPRIN1, TMX4, BAG1, KHDRBS2, KIF2A, SMCHD1, DBP, PLK3, NMD3, TOMM70, JUN, SRGN, CD86, ARMC8, CD24, EHBP1, AP4E1, MAVS, TTC21B, ITGB1BP1, ATM, RDX, COL4A3, ABCB4, IL5, ST13, RUVBL2, EMG1, KRT14, RIGI, RIDA, ENTPD1, AKAP1, CFAP410, SLC35F5, CD58, ETS1, CREBZF, CYP1B1, MFNG, TRAM2, SGPL1, OPA1, AP2B1, ADCY7, LMNA, CLCC1, SLC35A1, FEZ2, RIN2, RB1, FOSL2, RASA1, TLR7, NIPBL, ERAP1, LRRC1, ERCC1, DENND4B, RGS20, MAP2K4, MYL6B, ZNF484, RPL37A, SLC11A2, MAP7D1, INVS, FOXN3, WDR41, ABCA1, SLC12A7, APOBEC3F, SHMT2, MNDA, ENPP4, PTPRS, PLEC, SECISBP2L, PSMD13, AQR, WDR45B, TPGS2, SPTLC1, HADHA, PCMT1, PES1, INPP4A, SH3GLB2, AIMP2, ACOX1, GLB1, REXO2, ZNF480, PHF14, QKI, LCMT1, MAPKAP1, GNS, CD300A, ZNF148, NCF2, NFE2L1, EIF4E2, OAS3, H2AC8, GOLM1, PITPNC1, SULT1A2, EIF4A3, STOM, SLC25A36, ATXN2L, CD22, ZBED2, SYNJ2, MASP2, SNRPA, ASTE1, ARL4C, AKAP17A, NSUN6, CSE1L, CLMN, UBE2B, RHOBTB3, ERLIN2, PRKAG2, LANCL2, ATP6V0D1, ANAPC5, KLF11, IGF2R, PECAM1, COQ9, LTN1, PLPP1, COX5B, GOSR2, SON, TBCC, CSGALNACT2, AK2, RIN3, ZMYM5, AGL, FLI1, ADNP2, CTNND1, FHOD1, C1orf50, ANKRD36, RAB1A, XRCC1, IDS, HRK, TAF9B, CD2BP2, ATP13A1, CLEC7A, PIN1, H2AC17, PPARD, MTRF1L, BRCC3, ABRAXAS2, PARP2, TLE1, NUP160, CLU, YWHAH, GNAI3, IFT57, H1-0, SLC25A14, TUBB2A, SCAF11, TGFBI, CAND1, HACD2, PPP3R1, ANAPC15, PLXNC1, CSNK2A2, UTP18, PHF20, KLF9, NKAPD1, MED1, SCAF4, RPAP2, PCGF3, CPSF6, ARG2, NUP210, SETD6, TNPO1, DNAJB1, RAP2B, CD244, MLLT11, NDUFC1, ITPA, MARCHF8, TIMP3, TBL1XR1, INPP1, CREM, RABEP2, CBX6, VAMP1, CARS1, NGDN, TTLL12, ANAPC13, RIC8A, PRDX1, ERH, C5orf15, ZNF749, ATMIN, RBM15B, CBX1, TIMP1, FOXO4, TOP3A, TRAM1, PIGG, WDR77, DZIP3, IGFBP7, LPCAT3, HPSE, LILRA2, HSPA9, TM2D1, MLF2, HDGF, ITK, NAT9, ICAM1, ZBTB38, SLC30A4, MTDH, OGFOD2, PCF11, NIBAN1, PARP8, HIPK2, CEBPD, CAMSAP1, IRS2, ALCAM, IFT74, ARNT, PRIM2, CYLD, MMUT, APEX1, USP13, CD59, PLAGL1, COPS5, DBT, UEVLD, TMEM11, SUGP1, CTNNA1, PPM1D, PTPN12, CIZ1, TRMT112, EXOG, CLCN6, TUBGCP3, ZNF208, HECTD3, NEO1, LYN, S100A8, RPL28, TRIO, RRP1B, GYPC, TM7SF3, GTF3A, TACC1, PDHX, GPAA1, TOX4, CES1, NREP, LDAF1, PIK3CB, WTAP, FCN2, PTEN, DNAJB9, CSPP1, B4GALT1, RBPJ, TMEM41B, SNRNP35, FARP1, FCF1, ORAI2, RSRP1, PI4KA, PIGC, CCND3, YME1L1, UPP1, GBX2, SSPN, KLHL11, CNTNAP2, PSEN2, SERPINB8, MYH10, RWDD3, MGST3, PLCD1, PDIA4, NFATC2IP, PHF3, SERINC5, KATNA1, ZFAND6, LARGE1, MFAP1, GAS7, FIG4, SEC23B, GPSM2, MTMR1, PTPN22, UXS1, PIK3C3, DPP4, MRPS30, RIOX2, TSG101, BCL3, IL10RB, HIGD1B, OSBPL10, GK, FYN, NAMPT, MAPK13, RBFA, PDE4DIP, P2RX1, TNFSF13, TUBGCP4, KPNB1, AHR, WSB1, RNPEPL1, QSOX1, NCOA2, TNFAIP3, IGL, TFIP11, MBD4, SLC24A1, LETM1, TLE4, ANKRD12, UFC1, CELF1, LIMK2, ELF4, SWAP70, ZNF318, SUMO3, ARL5A, GTF2I, ACVR1B, CD44, TFRC, MAGOH, SKAP1, C1QBP, MLH3, PAIP2B, TWF1, DLGAP4, NOC3L, MRTFA, CD84, NDST2, C1orf105, PPP2R5E, BCL10, NDUFS4, AKR7A2, CCT4, SDHAF1, CACNA2D3, TRIB3, ERN1, SP110, BABAM2, NLK, VPS11, CMC4, KLF8, EIF4G2, CALM1, PEBP1, ZNF468, APPBP2, LZTR1, CNIH4, GLB1L, SLC25A11, NPHP4, DUSP12, RAD51D, PTPN1, SPTSSA, CEP68, TXNRD1, TCEAL1, MEX3C, AHCYL1, PML, RCN1, PSD3, COPS7B, TNKS, CDC37, LIPE, WIPF2, USP1, ATP2B4, NR2C1, CDC42SE1, ZBTB10, TSFM, SYNE1, TSPYL5, RUNX1, SCO2, ZXDB, CDK2AP2, ATXN7, WIPI2, CSNK1D, HK2, CLTA, HEMK1, ZBTB35, PKNOX1, PCNA, EIF5B, RFK, CD200, ARIH1, GARRE1, NME6, VPS26C, HAX1, ROGDI, PTOV1, TFE3, ZBTB16, SARM1, RNASEH1, BLVRA, DTX4, ATP5PO, IFNGR1, ST6GAL1, FNTB, CLIC4, ATP6V0C, PSMB2, TPD52, MDM2, GART, RABGEF1, FCRL2, ARF6, SEC24A, ABHD2, RANGRF, INTS1, CEACAM1, PTPN11

Column: NIHMS301940-supplement-3.xlsx-TIV-Monocytes-Unnamed_2
Genes (174): HMGA1, SNAPC5, PLPPR2, ERAP2, SIGLEC9, ESYT1, CDC14A, UEVLD, CREM, NID1, KBTBD11, DCLRE1B, PEX6, GLYR1, ARNT, SIK1, GNA13, CDC42EP4, SIRT3, SLFN12, SUGP2, FAM110B, P2RY14, CXCR4, TMEM97, ARG2, MCM3, HOXA2, SNCA, ATF7IP, RNF24, CLN5, EPB42, TRMT11, GBE1, CD300A, NRIP2, SMC5, EXOC5, ADNP2, BET1, BTAF1, VEGFA, AAK1, NAMPT, DESI2, NAXD, EGR3, NOCT, SLC10A1, RFWD3, XRCC1, TCF7L2, TRAM2, LAS1L, RNF41, GABARAPL1, TAF4, MED6, FAM149B1, IARS1, PCSK5, NXPE3, FKBP8, SCAMP1, PRDM1, PLK2, POLG, MTMR3, OXCT1, CD22, SLC44A1, RUSC1, DLG5, XPO1, RFC5, DYNC2I1, CUL5, FCER1A, VRK2, TRIM37, OGT, BIN3, NPR3, KLHL7, ZFP64, SRD5A1, TRAF3IP3, ITIH2, MAPKAPK2, PRKCI, RAB3GAP1, VPS37A, IRS2, CFLAR, AVL9, SEL1L3, FLT3, SMC6, FUBP1, CCPG1, FCAR, MYL5, THBS1, PIN4, GPR75, PRMT2, VNN1, ZNF692, PER1, RDX, ABCC1, CCL4, BCL3, BCL11A, PPP1R15A, SPTBN1, EGR1, TGIF1, SPATA6, C5AR1, COBLL1, MDFIC, GALC, ALK, UBE2H, ZNF331, HBEGF, ANKRD36B, NFX1, GIT2, RIOX2, UNC45A, PMVK, TARDBP, STEEP1, SAT1, SPRY1, IL15RA, KLF7, SLC22A4, DOCK5, CLEC4A, KSR1, SCAF11, DUSP10, S100PBP, IER5, ABCA1, TMCC1, CAMSAP1, DMXL2, YRDC, PLCB1, PPARD, ARAP3, INSR, WDR59, CHMP1B, SLC38A1, SGPL1, WWP2, KDM4B, PLAGL2, H1-2, PDE4B, CD44, RBM3, UBE3B, ASNS, RFXANK, RASA1, KHDC4, MACROH2A1

Column: NIHMS301940-supplement-3.xlsx-TIV-mDC-Unnamed_2
Genes (620): GSAP, ATG9A, MEF2D, PTPN11, ZBTB20, UPP1, TEX28, GON4L, SCARB1, LILRA2, SLC4A3, GAS7, AKAP9, PUM2, BIRC5, MYH10, SLF2, SCCPDH, SMAD3, SUMO3, KLC2, NXT1, H2BC12, SRP72, POLG, P2RY13, CYB5B, SMAP1, LARP4B, RRBP1, SFRP1, SCAPER, NF2, FKBP11, PRCC, NOTCH2, GPD1L, SETDB1, AGPAT3, YJU2, ATP9B, RBFA, MLX, TAPBP, NUP43, MDH2, CHD8, C2CD3, BAG6, SLC11A2, NOP14, DAB2, KDM5A, UBE2K, SH3GL1, CDC14A, CCND2, GTF2H1, LILRA5, IPO8, TRIAP1, USP4, IFFO1, PJA2, CHD4, METTL22, DHDDS, PTPN22, ZFP64, TFIP11, ERAP1, TSEN34, SOD2, EPS15, KLF2, TCF20, TXLNG, CAMSAP1, SIDT1, SF3A2, TAF6, NCK1, SNX11, DXO, AMMECR1, STX12, TRAF3IP3, OSGIN2, ATF7IP, ATR, SRGAP3, PPP2R1B, MAN1A2, CREG1, RPS6KA4, BCL2, SLC30A1, ACTN4, OPA1, SPTLC1, ZXDB, METAP1, SAP30, TAB1, GLTP, RBM25, POLR3K, ITPR1, PLEKHA5, RASGRP1, SCAF4, PPP2R5D, RABGAP1L, ATF5, TIA1, ZNF93, IL1RAP, USP9X, ZCCHC10, FAM13B, CEBPD, RSRP1, PPIL6, MAP4K5, PHTF2, MTMR10, GNAI3, MARCHF1, ZNF331, SULT1A1, LRBA, SIRT5, SLFN12, ENOX2, CTSB, FBXO21, DCAKD, TWF1, RAB11B, PIK3R4, PUS3, FAS, GTPBP8, CD164, NUP58, PKP2, GADD45B, MLEC, YLPM1, ABRAXAS2, NADK, RANBP9, TFDP2, PLPP1, SLC39A6, FNBP1L, MFNG, RAB11FIP2, SLA, INO80D, HPS1, SPAG9, PARP4, NIPBL, ZNF544, NOC3L, SLC44A1, EML4, PDE4A, HIC2, MSRB2, PHEX, PHTF1, MED7, SUN1, AHCTF1, MFSD6, GABBR1, CD226, CYB5A, CD47, SECISBP2L, NECAP1, PFAS, ECI1, EXOC3, SOAT1, TXNL4A, MDM2, RALGAPB, GPN1, TBCE, ISG20L2, HES1, PCGF3, GOLT1B, RFX5, WASHC4, HSPA9, PARVB, LDLR, EXOSC2, CCDC59, SLC20A2, HADH, TBC1D9B, CLPX, QTRT1, ADAP1, SMYD2, ERG28, IDS, HSPBAP1, TCP1, PSME4, SOCS6, AKAP13, RNF24, SRRM2, SMARCA4, JUP, CES2, RIOK3, OTUB1, PEPD, ARHGEF9, RPGR, STX6, CREB5, CITED2, TMED5, PHKB, CAMKK2, VPS33B, TRIM33, UBQLN2, STX18, HBB, PRR14L, LAMP1, ARNT, DBN1, SF1, KDELR1, SEMA4D, RASSF1, EZR, ZFC3H1, SEPHS1, NUP88, RPP25, ZNF35, SLC35D2, ING3, CBFA2T2, RPA2, MPHOSPH9, PLA1A, AKAP8L, ARL4A, STK39, SRSF7, NIF3L1, SLC33A1, COX5B, HCAR3, MAPK14, ATF3, CKS1B, CDYL, SULT1A2, UBXN1, NME6, SMC6, CDK4, TNFAIP8, ATG13, TRAPPC12, CEP57, HLA-DRB4, FKBP15, RNF19B, ATP6V0A1, TBK1, HNRNPA0, LRRFIP2, NLRP3, CD72, HNRNPC, ITGAX, PRKACA, RCAN3, PLA2G4C, LDOC1, CEP83, MAN2A2, TTLL5, TCF4, ZNF225, GLS, TMEM41B, CALM1, SLC39A8, FDFT1, LYL1, TCIRG1, TCF3, PDLIM5, AQP3, U2AF2, NBN, GNAS, SFN, CCP110, VDAC1, ARFGEF2, TK2, CYB5R3, ZBTB22, IRF2, CTNND1, CLN8, SPIN2A, CDHR5, JUN, DUS1L, SIT1, CMTR1, ZC3H15, AFF4, IL1B, C10orf88, PRPSAP1, DLAT, SPPL2B, KPNA3, FNBP1, CBR1, NKAPD1, PRDX1, RAF1, VEZF1, PITPNA, RNGTT, WDR59, GNB5, CHST10, MAP9, MAP7, RGCC, PFKL, TENT5A, NCKIPSD, PHIP, CEP68, GNA13, OPN3, GPR107, TTC3, SNX1, SIGLEC9, ATP8A1, SORD, ORC5, VWA5A, ACBD3, ABCC1, SLC26A2, AUTS2, CC2D1A, GNAQ, UBXN8, NEK1, PKD2, BCAP29, LARS2, PTPN12, IDH3G, N4BP2L2, EXT2, SOCS3, SRSF10, IFIH1, TLR6, SSRP1, ACSL1, PKP4, ZNF589, SENP6, TGOLN2, DHX29, BICRAL, MZT2B, BAIAP2, SWAP70, MAU2, CAB39L, ARL3, HIGD1B, PTGIR, RRM2, HUWE1, SLCO3A1, DNAJC16, RTF1, STK38, CCNJ, ASB13, DMXL2, SLC35D1, ZNF557, SNRPA1, RCOR3, KIF2A, UBN1, TRAK2, H2BC13, CENPN, PLCB1, SLC7A1, COPS2, ANKRD17, OSBPL3, PTPN9, TCP11L1, MAST2, LYRM9, PRRC2B, FNTA, GBP1, HAUS5, CEBPB, SMC4, TRAF5, MTR, ITGB3, CDC42BPA, THADA, DIPK1A, PAK2, TBC1D13, TRIM28, WDR1, SGCE, COPS8, CCDC86, TSC22D2, SP100, UCHL3, SRD5A1, FLT3LG, LMBR1L, PIK3C3, PELO, SSBP1, NOL12, WSB1, JADE3, SAR1A, MXRA7, MTRR, CCNG2, SMC5, POP5, PTBP2, TAF1B, IQSEC1, TINF2, BTAF1, MUTYH, USB1, TRIB2, KRT5, BRWD1, RAP2A, MAPKAPK2, RUBCNL, DMD, TUBB3, TOMM22, GSK3B, CSE1L, PRPF39, KHDC4, XRCC4, RABAC1, CXCR4, LMBRD1, FIP1L1, NTAN1, UBAP2L, MTMR1, FN3KRP, ALG13, OTUD3, IFITM2, ACOT11, DLG1, MAP1LC3B, TMCO6, TARBP1, ATF6, NADSYN1, TRAPPC11, NUP50, LANCL1, MSL1, HIF1AN, PANK3, CNOT9, PAXBP1, ZC3H14, MAN2C1, PDHB, ZDHHC6, ITGB1, DHX9, TNIP2, FOXN3, TP53BP1, KCNE1, MORC3, POLA1, ARHGAP26, HLA-DOB, OTUD4, ZNF609, COX11, TAF10, RETSAT, BAZ2B, UBE2I, RNF146, ATMIN, FGR, ATP7A, ACLY, DVL1, P2RY14, NR3C1, ZBTB25, MECP2, ELOVL5, AASDHPPT, FPR3, MTMR2, SSBP2, NCK2, HK1, LONP2, RCBTB1, MRPS18B, TOMM34, ICOSLG, ZNF3, EIF5B, INSIG1, CASK, EIF2S1, DEPDC5, POLR1C, EHBP1L1, SLC14A2, RUNX3, SAMD4A, DTNA, PSMD11, ATP2B4, PHC1, FDPS, DMAC2L, ERP44, AMFR, KLHL22, ZNF629, RAP2C, RO60, CBL, LEMD3, UBE2G1, TACC3, YTHDC2, ASXL2, ADAM19, PCNX2, ZMYM4, ZNF410, CTSA, EXOSC9, BTG1, MCTS1, PKNOX1, CENPF, IL13RA1, ATP6V1B2, RHOT1, BTN2A1, CPD, STK38L, CHD3, PRDM2, RAD17, KLHL7, BLNK, ARL4C, TOX4, ZFR, URI1, PACS1, MGMT, SF3A1, RCHY1, MAP3K14, NFATC2IP, AHCYL2, ST8SIA4, ARHGEF7, FUS, DIAPH2, LY96

Column: NIHMS301940-supplement-3.xlsx-TIV-pDC-Unnamed_2
Genes (382): MPIG6B, NANOG, PDE4B, TCOF1, RNF138, CARD8, EYA3, TMEM260, AKAP11, GNA11, EIF4ENIF1, RBMX, ZNF589, PCBP2, RAD21, IARS2, MAP4K5, RHEB, YPEL1, CDHR5, IPCEF1, SPATA20, PRP4K, BTN2A2, LPIN1, EPB41L3, USP9X, UBA7, AKAP6, LILRB4, TRIM33, FDX1, YBX2, THBD, PRKCI, CXCL2, WWC3, APLP2, UQCRFS1, MARCKS, ANKFY1, BRD3OS, GMPR2, STX5, EIF4A1, PFN2, CEP63, SLC38A4, MTSS1, ZNF3, WDR43, BCAT1, SIK3, NOLC1, CFP, SPRED2, CD84, SMAD2, SOCS5, ZGPAT, FEM1B, DUS4L, GNMT, TNIP1, SLC9A6, MAPK14, RETREG2, SF1, TMUB2, TNPO2, SDAD1, FBXO38, UBXN4, ZFP36L1, LUC7L2, CENPO, NRP1, PHLPP1, EWSR1, LGALS8, PLBD1, PIK3R1, FRAS1, USP3, JUN, KYNU, TAOK3, NFATC2IP, KRAS, CACFD1, WDFY3, GNL3L, TPM2, CES2, COQ10B, ASNS, ERGIC2, WDR13, TIMM10B, COTL1, NTM, CDC42EP3, ZNF212, H1-0, ISG20L2, GLO1, TCTA, NCOR1, EGR2, TRIM36, ARSB, MTMR6, MEF2D, KLC2, CTSZ, CD40, EGR1, RFC4, THBS1, FH, PNPLA2, PIH1D1, RABGGTB, IFT38, IL13RA1, MORC4, TTC4, LIMK2, AMIGO2, AMMECR1, ZKSCAN5, GADD45B, RPL37A, ADCK2, NIPBL, CKAP5, MID2, STX17, CRABP2, RRP9, IPO5, TPRKB, TMPO, WSB1, AIFM1, NUP98, CCNL2, RXRB, CALML4, ICAM2, ARNT, ARRB2, ESR2, SLC12A3, SH3BGRL, SEPTIN9, LRRC37A2, PPIA, CD180, METTL22, ALG13, SLC12A7, ATF7IP, CTSO, HSPA13, RAE1, ALDH5A1, FOXO3, NOP14, ZBED4, TLE4, DHX40, GOLGA2, AFDN, SAR1A, CD69, GLMN, APAF1, CPT1A, RHOB, ELMO2, PTPN12, DNAJB6, SEC23B, SACS, PPP2R2A, CFLAR, SNX27, MAP3K7, ZNF593, MTERF3, PRKCA, CCNA2, SLC8A2, CUL5, DNAJC24, API5, PTEN, EML2, IFI44, ATP10A, SAT1, RAB11A, RRP1B, CSTF1, P2RY1, STX16, KNOP1, ELP4, PSEN1, GNG10, IQGAP1, SPIN2A, DSE, KLF11, TLE5, DHX34, CD86, DPP4, PTGS2, PTPN11, OAS3, KDM5B, IL6R, MTF2, ZMAT3, FAR2, RBM12B, NAIP, BTBD3, HGSNAT, ZMYND8, PRDX6, GK, PRPF4, CDK17, TIMP2, MYCL, GPR52, IL11RA, GSTZ1, PDE4DIP, ARIH1, SCO2, LILRA1, IL10RB, WASHC5, CEP135, SULT1A1, B3GALT2, OSBPL2, MORC2, PRC1, RPA1, CAMSAP1, JAG1, APEX2, SPEN, MYC, P4HB, NDUFA5, GGPS1, GAS1, BAX, GABBR1, RASA2, STX11, GPX3, KPNA6, SZRD1, TASOR, VPS26C, ENTPD7, NCOR2, UBE2K, UEVLD, PAXBP1, PIP5K1B, PAK2, HEXIM1, ZPR1, CBLB, ZKSCAN7, SMG6, SLC35D1, SGCB, CNOT4, IRF3, GIPC1, SFSWAP, ARMCX5, STXBP6, BACH1, NABP1, RGS14, F11R, NMB, FBXL5, YOD1, SP4, SIGLEC6, NDST2, HSD17B8, BLVRA, HSPA1L, CIB2, KLHL28, TLK1, CDC25A, RALGAPB, PMAIP1, ITSN2, EEA1, TP53I3, BRCC3, TNFRSF10B, MRPS18C, ADAM28, TAF6L, COPS6, ATP5MG, GABPB1, BDH1, ZNF148, MTAP, SLC17A5, POLR2A, HBS1L, GRK3, SEC14L1, KMT2A, CRIM1, DCTN4, RHOQ, USP46, DDX49, KIF2A, CDC23, TRPS1, TMCC1, LAIR1, DLG1, SCAF11, PSME3, N4BP1, EPHA2, FAM131A, CPSF4, SCN3B, MEF2C, LRFN4, SRRT, TLR6, SLC4A7, HECTD3, KLF9, HERC1, CSAD, ZBTB43, BCS1L, HIPK3, ATP5MC2, MRPL9, ZFP64, S100A2, SRSF11, LRP10, LONP2, RALBP1, NR3C1, NUP133, WASHC4, FASTKD3, TFDP2, CD22, DEDD, CREBZF, COL9A3, POMZP3, PTK2, MADD, MAPRE2

Column: NIHMS301940-supplement-3.xlsx-TIV-Bcells-Unnamed_2
Genes (611): ATN1, SOX4, HRK, SLC7A7, SYNCRIP, RNF19B, PSD3, GM2A, TGM4, R3HDM1, ZNF264, AIMP2, FABP5, ZCCHC8, CEBPG, PLN, RBM12B, SLC20A1, HHEX, PEX11A, MTHFR, DYNLT3, DUOX1, TUBGCP4, IPO5, ANXA2, AP5Z1, PSEN1, LRRFIP2, CXCR5, WWP1, SEPTIN9, F11, SPEN, ISG15, NFIB, SFT2D2, TRIM33, PEX7, CDK2AP2, ELP1, TBC1D10B, AMPD3, SUV39H1, WASL, DCLRE1C, FTSJ1, ICMT, SERPINB1, CD164, NAB1, ATP1A1, COPB2, MYO7A, CCNB1IP1, ITFG1, MBNL2, WNK1, MT2A, CFLAR, SLFN12, SORL1, GPD1L, TXLNA, RCN2, SNRK, TOP3A, PHB1, GK, PTPN9, DAAM1, KDELR1, ARFIP2, PCNT, ZNF81, LYRM9, FUCA1, DMAC2, RXRB, CD36, DHX16, PNKP, SLC31A1, ME2, SELENOW, FYCO1, RBM26, DDX60, TCF3, PBX2, NUP58, ANKRD11, RBPMS, SIGLEC6, WDR74, COPS7A, TTI1, SLC35E3, CDC14A, EPS15L1, RANBP9, BCL7B, USP39, NCLN, SPTBN1, FASTKD3, DECR1, TMEM131L, C10orf88, OTUD4, SLC1A4, PDAP1, GLYR1, SNAP29, BECN1, TBL1XR1, PAK1IP1, SHMT2, SHC1, ZNF576, TNS3, MAST2, COPS5, SCAF8, PAPOLA, ATP5MG, CCDC25, ASPH, HEG1, GART, BACE2, TPD52L2, AFDN, FEN1, SEC31A, PAX3, NECAP1, PSMA6, PALS1, EIF4G2, TASOR, BCL2L1, SMAD3, GOLGB1, DDX18, UBR5, YLPM1, TMEM127, SYNJ2, SKIL, TM9SF2, TRPC1, NDUFC1, PDZK1, COX6A1, TERF2, MAK16, POLE3, MED1, PAK1, PANX1, AGO1, DHX9, IKZF1, CFAP298, SGPP1, TAF6L, RARA, TMCO1, TAF9B, UTP14C, AMT, GTPBP8, ZBTB20, TYMP, DYNLT1, CLTB, ANGEL2, MYO9B, ACTMAP, TMSB15B, PSMB1, OGFOD1, PPP2R1B, MNDA, KMO, TMEM260, TLE1, IL6, CNIH1, CUBN, ITM2A, DNAJB12, KIDINS220, TIGAR, DENND4A, ZNF107, CELSR1, SF3B3, RNF187, PRP4K, USE1, PPP1R13L, NPRL2, AIMP1, PFKM, KRT3, IPO9, NUCB2, RRS1, SAMHD1, EPHA4, RING1, SGCB, LARP4B, C1QBP, RANBP2, LAMC1, SLC35F2, RIOK3, ANXA6, SLC35A1, RAP2A, ZMAT3, RELA, CDC42EP3, ACIN1, DIAPH2, GNA12, CDC16, CRELD2, FADS1, ERCC1, MKRN2, EIF2S1, MCCC2, WSB1, PLIN3, NANS, CIAO1, BAZ1A, SLC19A2, FBXO22, PHKB, PAICS, NCOA2, CALM3, GPX1, LTN1, PER2, CTRL, ATF7IP2, ARHGEF9, GALNT7, NUP43, CNTNAP2, COA3, ETFDH, IFIT1, USP4, RNH1, RNF11, TOP1, ANXA4, PIP4K2B, PSMD14, HES1, CYB5R3, RHEB, QKI, WAPL, CD247, CENPM, EIF4E, MYO5A, MCTS1, MICALL1, MAPK13, DYRK2, THOC7, ZNF207, MEF2D, TOR1B, MAP3K8, CHST11, TENT5A, RRAS2, HDAC2, PDIA4, TNFRSF4, TERF1, RPL28, ST13, OLFML2A, SLC39A9, PRDX2, RAB5IF, WNT16, PPM1B, YARS1, ITGAL, TBC1D1, DICER1, RRM2, CLCN3, LYST, ELMO1, PFDN4, DCAF8, YIPF5, SLAMF7, NHP2, WHR1, SNAPC5, PMVK, NFYC, FLOT1, TOR3A, ERAP1, DIDO1, TGFB1, RABEP2, ITCH, PPP4C, NAA50, NFATC3, ARHGAP19, UBE2H, BAZ2B, MED6, STN1, GABBR1, PALB2, GPM6B, LRRC37A3, DCTN2, ABCA1, SPTSSA, FUBP3, AGRN, GPD2, DMXL1, CYFIP2, WSB2, PCMT1, ORC5, ETF1, TBC1D9B, TPD52, CDADC1, NFYA, KHSRP, RPN2, TMEM222, PPP1R7, SAFB, KCTD9, ZNF692, AKAP13, DCAF1, RAD50, GALNT10, ZNF83, PGLS, ZNF32, OTUB1, EIF4E2, PNN, LAMA5, MED8, MTF2, USP34, MAML1, HERC1, TALDO1, KLHL20, PAM16, MRPS18C, ZNF117, RBM41, OXR1, NET1, BLOC1S1, FKBP4, NUP50, COBLL1, ITGA4, CYFIP1, ANKMY1, OAS2, PARM1, UBE3A, RNF113A, SPIN1, AGPS, U2AF2, IMP4, SNRNP200, IL21R, TPGS2, HECTD3, CSNK2A1, HUS1, BTBD7, PRUNE1, UBE2J1, USP10, PRKAG2, DGCR8, DGKQ, BTN2A2, NR3C2, TBK1, RNASE6, COPS6, RBPJ, SNRPC, ARID1A, FGFR2, MIS18A, TUBGCP3, UBXN2B, ARF3, HIPK2, CYLD, ARMC8, VPS37B, AGO4, SLC35D1, KIN, RPF1, NOD1, GALNT11, TOR1A, BLMH, PCBP2, BLVRB, SUPT7L, HR, TMCO6, RBBP9, PTPN2, KIAA1614, IFI35, UBE2O, PGAP3, NFATC2IP, ANKFY1, VPS33B, DKC1, ZNF35, MDC1, GTF2A2, NPAT, DET1, MLLT10, DCAF11, CBX5, SMAD2, IPO7, COPS8, ATP6V1C1, DHX29, RAPGEF3, GNB1, DNAJC10, CD302, USP36, WIPF2, STK10, TTF1, TM7SF3, ANAPC1, GLRX, ASS1, FGF18, MILR1, UQCRQ, NDC80, MAN2A2, MICAL3, DGUOK, WIPI1, ZNF226, NADK, ZNF451, FBXO28, SNRNP27, SMPD1, RBM19, APOL5, SPATA1, DESI2, RAB28, BACH2, SEC31B, SC5D, GSTM4, M6PR, SPON1, UBE2B, PRKCD, DNAJC8, AHR, PYROXD1, ERP44, NFYB, SNED1, BHLHE40, DENND2D, OGT, PPP2CA, VGLL4, LIMS1, SDHD, LETM1, TIMM17A, TCP11L1, BAX, CAVIN1, NF1, TTBK2, CD58, PELI2, BTN3A1, AASDHPPT, RPRD1A, TDG, TMOD1, PHLPP1, LSM1, SSBP3, FAHD2A, FEM1B, ARF4, ZNF236, SNX24, RBFOX2, ACTR1A, FBXO38, CORO2B, FMO5, PHF20, NR4A2, NOX1, PLEKHJ1, HGFAC, LANCL1, RPS6KC1, MTSS1, APOBEC3G, EVI5, NEU1, GTF2H5, ING2, TFDP2, PDIA6, AAMDC, RCAN1, DNM1L, CLMN, CLEC7A, ZDHHC14, BTN2A1, SCUBE3, PDE5A, GTF2E2, NEMP1, CCNG1, MTMR3, CACYBP, MT1X, MRM2, MED31, TBPL1, MPDU1, YWHAQ, ATP6AP2, MGMT, PASK, KLHDC10, NIPSNAP3B, KPNA4, CREM, IL6R, AFF3, ELMO2, SMN1, NCOA4, STK38L, JAM3, APPBP2, INPP5F, CLN8, SOD2, XBP1, SLC8B1, N4BP2L2, CCNG2, USP9X, CPNE3, HOPX, SLC25A12, NDRG2, SAPCD1, PLXNC1, GYG1, PEX5, FGR, KCTD20, BBX

Column: NIHMS301940-supplement-8.xlsx-2007_TIV-Unnamed_1; NIHMS301940-supplement-8.xlsx-2008_TIV-Unnamed_1; NIHMS301940-supplement-8.xlsx-Assay_ID-Unnamed_1
Genes (43): TXNDC5, SIGLEC10, TNFAIP2, ERLEC1, CAMK4, EIF2AK3, CD38, CFD, LILRA3, XBP1, LILRA2, UBE2J1, LILRA6, HSP90B1, PDIA4, SIGLEC7, KDELR2, TNFRSF17, LILRA1, TLR5, ANPEP, CLPTM1L, GGH, APOBEC3B, SLC35B1, PYCARD, SLAMF7, HSPA6, CREB5, ITGAX, CD72, ITGA6, C3, MAN1A1, PDIA6, MANF, NR4A3, LILRB1, HYOU1, NLRP12, TNFSF13, LST1, LILRB2

Column: NIHMS301940-supplement-7.xlsx-DAMIP_signatures-Unnamed_1; NIHMS301940-supplement-7.xlsx-of_appearances-Unnamed_1
Genes (118): ATP8A1, HNRNPH1, WDFY3, TBXAS1, PNN, HYOU1, CAMK4, MSRB2, ERLEC1, BLK, SULT1A1, SLC35B1, SEC24D, ZNF92, LILRB2, TNFAIP2, LRRK2, GRN, APOBEC3B, PYCARD, SLAMF7, TRAT1, DMAP1, DMXL2, AGTRAP, HSF2, MANF, LILRA2, SIGLEC10, CERS6, GPRASP1, PIK3R2, STT3B, HSP90B1, HDLBP, TNFSF13, FNBP4, MBOAT7, PNOC, STK4, RPN2, SLC8A1, WWOX, ITGA6, TNFRSF17, ATOSA, DUSP16, KCNE3, TNRC6B, MYDGF, GOLGA8A, TECPR1, IGLL1, PRKCQ, ENTPD4, CALML4, LILRA3, APLP2, PRRG4, LST1, PASK, GNS, ENTPD1, LILRA1, ITM2A, GKAP1, GGH, NICOL1, SLC11A1, OCIAD2, RNF135, NOMO3, PLPP5, HAL, RXRA, URI1, CFD, PILRA, PIK3IP1, PRKCD, LILRB1, PDIA6, CAV1, LILRA6, PDIA4, CHST15, MAP3K5, MAN1A1, METAP2, MOSPD2, CD38, TSLIG3B, NCF2, HSPA6, SIGLEC7, DTNB, SLCO1B1, TSPYL1, IMPA2, CSF1R, NLRP12, LSM14A, CLPTM1L, SECTM1, NAA25, ZNF101, TC2N, PRELID1, UBE2J1, SATB1, ANPEP, MANEA, RCAN3, RGCC, SIRPB2, KDELR2, TXNDC5, SLC44A1

Column: NIHMS301940-supplement-5.xlsx-B_cell_subsets-Unnamed_2
Genes (381): QRSL1, PEG10, ALDH5A1, PARP1, SLC7A7, COPS2, BHLHE41, EGR4, GSTA4, MMP8, APBB2, CELSR1, SPTAN1, ALOX5, MOXD1, PXDC1, ANP32E, BCAS4, IZUMO4, ST6GALNAC5, USP6NL, JADE3, GJB3, SGPP1, CLPTM1, ELL3, KCNN3, CENPM, FSCN3, BEND5, TAGLN, LDB3, TGFB2, SOBP, PPP1R17, TBX4, PSAT1, BACE2, EED, CACNA1A, ACSL1, PAWR, PRSS50, DTNB, BCL2A1, IFNA17, LARGE1, TCEA1, SCARB1, RNGTT, ADCY10, CD200, PPP3CB, PLK1, LIG1, DDR1, PAX5, PTTG1, KDM4B, KIF2C, TXNDC5, VPREB1, GCM1, MTCL1, RALGPS2, RAPGEF5, RASGRP3, IGF2BP3, ST6GAL1, CFTR, ATAD2, EXO1, SLC2A5, GLI1, GPER1, ETV5, KRT6B, NEK2, TSPYL5, CNR1, SHCBP1, FA2H, CD180, TP63, SEZ6L, ELL2, HSP90AB1, IRAG2, CNTNAP2, IFNA4, NR1I2, CCNB1, LOXL2, PRODH2, SSBP2, SRF, PIEZO2, BACH1, WNT5B, KANK2, ZNF667, LAMC1, IL7, ENO2, BMP6, HHEX, TCF7L1, STAP1, TTC23, RABEP2, NEIL1, CAMK2B, NCAM1, ENAH, GRPR, DMD, ABCA1, PLPP3, SOCS1, PPFIBP2, PIP5K1B, HMMR, SERPINA4, CHST15, SEMA6D, ISG20, MCM7, FGD6, CNN3, MARK1, EFNB2, SDC1, GMDS, PCDHA6, CD37, B9D1, CENPA, MALL, MS4A1, CD9, TPD52, C3orf52, SQLE, CR2, SPATA6L, ASNS, CTPS2, SH3GLB2, AICDA, AMFR, CDC42BPB, TLL2, FCMR, SOX14, ABCB1, CLEC2D, RPA3, ADAM17, CHRNA5, ID3, RRAS2, DMAP1, DDAH2, FOLR1, CD1C, CYP26A1, RNASE4, HTRA1, RAPGEF3, DIPK1A, SLC1A1, MSX1, MCTP2, RAB30, SPATS2, EIF2AK3, CD82, SAMD4A, C6, CYP2C9, NCF1, SLC17A9, SCNN1B, BMP2K, GP2, GPR18, NDC1, B3GALNT1, MSH6, CD19, SPINK2, CERS4, ROR1, CR1, RFC5, TCL1A, RGS5, GDF10, RPAP3, PTPRK, HEY2, DDR2, STAT6, MBNL2, CEP170, ABCB4, UCHL1, COL4A6, MTARC2, SERPINB10, UGT1A8, ENO1, POLE, STAG3, GPLD1, ITPR3, PDE4B, LAMA5, AMOTL2, NRGN, MC3R, PHLPP2, GSAP, CCND1, KCNG1, PRDM5, TNFRSF17, RPL18A, COCH, DNAJC10, NMBR, TCTN1, DCN, CD80, ARHGAP24, AFF2, TAF1D, DKK1, E2F5, JCHAIN, SLC60A2, HRK, CCNA2, CD24, HLA-DMA, STS, DNAH3, FGD3, GNB5, GNG7, A1CF, CDH18, CLCN4, PDE11A, ZNF804A, RASGRP2, SYT17, GML, CCNG2, CLIC4, TCF3, BRD2, TMEM131L, LBP, ABCC9, C3, IGF1, MMP7, CAV1, ARHGAP44, VPREB3, ZBED2, TG, AKAP11, CEP57, MYL2, MPDZ, RASAL1, FARP2, CACNG4, NEBL, BANK1, ADAM28, FBXO9, PCDHA4, ITPR1, RUBCNL, GJD2, CD79B, SYPL1, MNS1, ZBTB32, PLOD2, EPOR, APOBEC3B, BCL7A, GRINA, GALNT14, ECE1, CD1A, SCN3A, IRF4, SMC4, BIRC5, SWAP70, IDE, SYBU, AIM2, TRA, AFM, HS2ST1, TRIM10, PRR3, P2RX5, FADS3, RFX5, YBX3, CDK14, COL4A3, CDC6, SMTN, DNAJC12, SLC17A1, PTK2, WEE1, SLC35F2, KDM5C, DSP, ZNF318, ACP5, SEL1L3, PKIG, LY9, CST8, CLCF1, PRDM14, SPAG4, GULP1, NCOR2, BIK, NEB, ZER1, SIPA1L3, APOM, MAP2K2, BACH2, GART, CD40, FCER2, BCL11A, WASHC4, PCDH9, TRIM2, MARCKSL1, PARM1, PPY, OBSL1, EPB41L4B, ARTN, BORCS8-MEF2B, BRCA2, GRAMD1C, CD22, MMP12, EDDM3A, BCAR3, HTR3A, CADPS, CTTN, CBX7, ITSN2, MBD4, FASTKD4, CHEK2, BTN1A1, H2AX, MYBL2, TOP6BL, CORT, SYNPO, SPIB
